Paper: PMC7242335
Source: Rummagene, which extracts columns of genes from supplementary tables. Genes are given as human symbols even where the study used another organism, and not in the table's order.

Column: 41419_2020_2540_MOESM3_ESM.docx-0-LncRNA_mRNA
Caption: Biosystem, Foster City, CA, USA. The quantitative PCR primers are listed in Supplementary Table **S3**  Supplementary Table S3
Genes (15): ALKBH5, AXIN2, DKK1, FTO, FUT4, FZD4, GAPDH, METTL14, METTL3, PROM1, SOX2, WTAP, YTHDF1, YTHDF2, YTHDF3
